Source: Rummagene, which extracts columns of genes from supplementary tables. Genes are given as human symbols even where the study used another organism, and not in the table's order.

Genes (6): CD9, PALLD, HSP90AA1, ACTA2, GAS6, FHL1
Column: Datasheet5.pdf-6-Unnamed_1

Paper: PMC11057375
